Paper: PMC5374700
Source: Rummagene, which extracts columns of genes from supplementary tables. Genes are given as human symbols even where the study used another organism, and not in the table's order.

Column: 12859_2017_Article_1536.nxml--Group
Caption: clusters by Dynamic tree cutting of the dendrogram shown in Additional file 1: Figure S**2**  Groups’ internal similarity by multiple criteriaG1G2G3G4G5G6G7G8G9G10G11G12G13
Genes (7): BAG6, C6orf47, CLIC1, GPANK1, MSH5, PRB3, WHR1

Column: 12859_2017_1536_MOESM3_ESM.xlsx-Sheet1-Unnamed_1
Caption: subject to enrichment analysis and significant pathways were selected with FDR-corrected p-values. Additional file **3**  Control Network-related modules with connectivity specifically altered by compound groups. (XLSX 12 kb)
Genes (8): BAG6, C6orf47, CLIC1, GPANK1, ID1, MSH5, PRB3, WHR1

Column: 12859_2017_1536_MOESM4_ESM.xlsx-Sheet1-Unnamed_1
Caption: or few Aggregate Networks. Both HF and LF modules are reported in Additional file **4**  Aggregate Network-related modules with connectivity specifically altered by compound groups. (XLSX 12 kb)
Genes (7): BAG6, C6orf47, CLIC1, GPANK1, ID1, PRB3, WHR1
